Paper: PMC12098355
Gene lists read by software from the paper's tables and supplementary files (Rummagene). Names were converted to human gene symbols, whatever the organism studied; row order is not kept.

Column: fphar-16-1583487.nxml-TABLE_2-Channels
Genes (7): TRPM7 TRPV2 TRPV4 TRPV5 TRPV3 TRPV1 TRPM2
